Paper: PMC11663179
Source: Rummagene, which extracts columns of genes from supplementary tables. Genes are given as human symbols even where the study used another organism, and not in the table's order.

Column: 415_2024_12831_MOESM2_ESM.docx-0-Diagnosis
Genes (18): AFG3L2, ANO10, ATXN1, ATXN3, CACNA1A, DARS2, FGF14, FXN, KCNC3, POLG, PRKCG, SACS, SETX, SPG7, STUB1, SYNE1, TGM6, TWNK
